Gene lists read by software from the paper's tables and supplementary files (Rummagene). Names were converted to human gene symbols, whatever the organism studied; row order is not kept.

Genes (9): DCHS1 DLC1 DST FOXA2 GAPDH HMCN1 ITGA7 MACF1 ROS1
Column: supp_gad.320523.118_SuppTable5.xlsx-Sheet1-Unnamed_1
Caption: Supplemental Material

Paper: PMC6546060
